Paper: PMC6820733
Gene lists read by software from the paper's tables and supplementary files (Rummagene). Names were converted to human gene symbols, whatever the organism studied; row order is not kept.

Column: 41598_2019_51890_MOESM1_ESM.xlsx-Table_S2-Unnamed_2
Caption: miRNAs were identified as differentially expressed between CF and HC samples (Fig. 3A, Table **S1**)  Supplementary Tables
Genes (2488): PRKCE ATG14 METTL25 TGFBR3L UBE2S CPEB1 MBTPS1 NDUFAF7 TPM4 EWSR1 POMGNT1 FRZB MTX3 NUDT21 CYB561A3 ISCU UMPS MTMR3 LGR4 PPRC1 VGLL4 LMAN2 STN1 PPP2R5C SYNE2 DMPK NDUFA10 HOXC10 SET TSPAN3 ZNF449 CANX ZNF526 POM121C SOX13 FAM131A CCNA1 FKBP1A MTMR4 DESI1 F2 PDS5A MCF2L2 SPN ZNF746 STON2 NAP1L1 RRP7A INTS11 CSTF2T GANAB KPNA6 BPTF MEX3C C19orf53 HSF1 UBE2I PFKFB3 ACTG1 SERPINH1 TUBA1C VIRMA RCAN1 MTOR NSMCE4A ARGLU1 SETD5 CKS2 CD59 SEMG2 PPP2R1B OGT ZNF280B PPIL1 SPRTN IL17RC SCAMP1 NPTN GEMIN7 RICTOR PABIR2 TCOF1 STAT5A BCAT1 COPS6 MDM4 LUZP1 RRBP1 RECK PDK4 CKAP2 WSB2 ID1 ZNF385A RFWD3 IRS2 SERPINB5 CREB3L2 DNAJC16 CHST11 SLC11A2 XBP1 RAB11FIP4 USO1 CHRDL1 SREBF1 NUCLEOLIN ANXA8 RAB3GAP2 COPS2 CEBPB IFNB1 PARVB CCDC47 SREK1 NEUROD1 CTR9 DUSP7 MED17 ZCCHC14 ATOSA CLCA2 RPS4Y1 PLXDC2 HIPK2 ANKFY1 AQP6 SUMO1 BTG2 SCML2 KIF5A RAB38 DNAH9 THBS1 CTDP1 PTMA CD99 NDC1 TMED7 EMILIN2 TMCC1 ARIH1 SLC8A1 SOWAHC COX6B1 DAXX ASCC3 ATP6V1G1 ARHGAP39 WDR25 LTA4H CAAP1 MARCKSL1 LIN28B EPC1 SALL2 PRICKLE4 ARID3B PCYT1B IKZF3 USP22 TP53BP2 PLEKHB2 PGM1 CHTOP CDC42BPA RAI1 ZDHHC14 XPO7 LYN RALB HAAO ZNF623 SZRD1 LENG8 MPLKIP ETFA SETD1B RNF10 MINK1 PCNP ZER1 FZD9 CCNT1 CTTN MYC IL13 USF2 ATP5MC3 GATM DDX17 GATA6 SACK1G FOXO3 NEDD4 LYPLA1 SNTB2 GSTA4 HNRNPF USP14 EIF3B DENND2A CPSF1 MIS18BP1 TERB2 ARL16 CSNK1G3 REEP4 SPATA2 RBM38 MIEF1 CNOT3 ZNF584 TMEM135 ZNF738 B3GALNT2 UHRF1 SLC7A5 EZH2 RRM1 CD151 SPRYD7 STK4 KIF3B MAP1B MT-CO2 ATP7B GPATCH4 PLEKHO1 PTTG1 ATE1 TLE3 MTRFR ASPNAT ZNRF3 FOXP1 ZFAND5 ABL2 LTAP1 VAMP3 MCM10 GPD1 CAV1 SCAF1 ZDHHC20 DDX28 ENTPD7 SLC25A4 RRP36 FYRD1 MYBPC1 ELOVL1 UGT8 NOL6 SEC24C ZBTB39 APEX1 CBR4 LRRC40 MGAT4B POLR3D PHKA1 ZNF567 RUNX2 HTT CHPF2 GLB1 ARF6 HDLBP TBC1D9B DNAJC11 RAD18 PCNT HEXIM1 UBXN8 RBM12 ZNF581 INTS7 BZW2 ELAVL3 SYT2 EIF3A SLC30A6 IP6K1 NUP214 HASPIN XPO6 CDK17 CUL3 RIOK2 FBXW7 STK35 HAUS6 MIER2 IKBKB YWHAE CRY2 PPP2R5D RPRD1B ZNF687 NR2E1 DEDD CASP14 PIH1D1 WIPI2 ZBTB10 GABPB1 SPCS3 FSTL1 MTF1 MT-CO3 DCAF7 BTLA CDC37L1 CYSLTR2 BBC3 IDI1 ENG MT-ND4L FANCI WDR4 FBXL20 LGALS3BP HAND1 KIF2A PRDX4 YWHAZ IARS2 ZMYM2 FZD7 ODR4 ZNF561 KIAA1586 SYNJ2BP ZNF622 PEX6 GFPT1 KLHDC10 XPO5 EXOC5 TRRAP PIM1 PTK2 BCOR SNW1 CSF1 CCNB1 YAP1 UHRF2 SH3GLB1 NGRN CAST CAB39 CYP2C8 PDZD8 UBE2Q1 DSG2 TMED5 CDADC1 PRKAB2 ELK4 TPP2 TM4SF20 RPIA CPNE3 CAMK4 FAM43A MICAL2 HNRNPL PPM1H GLO1 POLR2H GBF1 ERGIC3 EIF2AK1 LPL TBC1D15 PPP1R7 ARHGAP17 CACNA1C STEAP3 SIGMAR1 MAP7 COPB1 SS18 SRP9 ABCB8 MTHFR GTF2I TFAP2A LIN7C GTPBP3 ARHGEF6 DSC3 TSPAN13 PPAN-P2RY11 ACTB UBE2D3 IBTK SPATA12 GOLGA8B IGF2BP2 NBPF15 DDX6 KPNA5 LRIG3 AKR1A1 UBASH3B SMARCE1 PPARGC1A DAG1 KIF1B DDX20 SMG1 DTX4 SUN2 PDHX HSPA14 IL10RA OGFOD1 PKD1 HAT1 TTC8 YY1AP1 ACVR2B SEC11A UBR4 PRDM4 CHD1 CYSTM1 KIAA0930 NDRG1 EIF4G2 DHX9 VCL SOX9 ZBTB5 MMACHC WDR3 BCCIP PPP6R3 IGF2BP1 PCBP2 ENTPD6 ERGIC2 BRI3BP SIAH1 MXD1 TNFSF12 CD180 RPL31 COL1A1 TNFSF10 DELE1 IPO8 DARS2 SLC38A1 PLAGL2 FBXO3 ZNF652 BAG6 NACC1 IPO9 USP38 PEX11B SHISA9 CHD7 DCUN1D3 CCND3 NSMF PLXNA2 OAS2 EPHA4 IPO11 SLC35B2 PAWR MACROD2 PLCD1 SNAI1 PRTG CKB MSI2 LIMD2 GABPB2 SDCBP ATXN1L GAPDH SLC25A32 ELK1 SLFN11 RIMS3 SIX1 ZNF273 SMARCB1 SYNRG SKIC8 BBS7 EXOSC1 ZNF236 MESD LLPH RSL1D1 TOP3A SRSF1 DMD IGSF3 MKRN1 CD40 HNRNPDL RABL6 EIF3D SAT1 CPSF6 RUNX1T1 KIF23 GRPEL2 GIPC1 MT-ND1 LAMA4 AGO3 ACVR1 KCTD21 CCNB2 CMBL RNPS1 EMC6 TOM1 HACE1 THOC5 PDE4D MGME1 SIGLEC10 TRIM71 CCND1 DIAPH1 ILRUN MT-ND5 TUT1 DNM3 DYRK3 KIT SYNJ1 PTGES2 PDGFRA MYO9A PCF11 ARPP19 PUS1 SNX17 MRM3 ACTR2 KMT2A ZNF606 PTPN3 RPS24 SREK1IP1 PLEKHA3 OAZ2 CDC27 ARHGAP5 DUSP12 ARCN1 EIF4A3 MIMS1 DMWD COX7B ICAM1 CLIP1 AKAP8 LIN28A MSL1 EXO5 DIABLO CDKN1B NOM1 GATAD2A AK4 HYCC1 AMOTL2 COPS8 PAN2 HOXD13 PAAF1 ADGRG1 TMEM165 SHOC2 XPC ATP6AP1 CHST6 FLNA B3GNT2 DKK2 GNG5 TST HRAS SPTBN2 RAD9A TXN SERTAD4 YIPF6 WDR55 MIOS UBE2A CUL1 FAM222B CALCOCO2 CKAP5 EIF2B3 POM121 ADH5 OSTM1 GDI1 DCD ARL8B TAF5 BTBD9 ITGB5 RPS17 FNDC9 E2F3 VCF1 PTPA PAG1 CHGA ACVR1B SIKE1 PLPP3 TMTC3 SAPCD2 LIN54 SLC25A13 PABPC1L2B AATF GSK3A RRP8 ACOT9 MYCBP CARHSP1 H2BC12 GGCT C9orf40 PLXNC1 CCNA2 LDHA SYNE1 TMED1 ANAPC1 PRKAA2 CBX5 SLC10A7 GPI CREM TBPL1 ESR1 CAMKK2 RCC1L SCARB1 SOCS7 CCT3 TLN1 MRPS21 HS2ST1 ADISSP UROD COPG1 DHX33 SP100 TPT1 TBC1D13 ZNF680 TRNT1 RALGAPB FOXK1 CDK6 DNAJB14 JOSD1 GDPD5 FLNB RARB CDKN2D HES1 CRIPT ATF5 IVNS1ABP C1orf210 PURB PPP1R14C ATP5MC2 SH3GL2 NXN FEM1C ARFIP2 SAFB POLR1A SAE1 CTPS1 ZNF251 ECHDC1 PSMB2 KIDINS220 ZNF770 RHBDF2 SNX16 SF3B4 XYLT2 NOP14 NME4 KIAA1328 RAB1B LEFTY1 FBXL18 APRT NUSAP1 HARS1 TMEM170A SLC25A10 TWNK EFNA1 MAZ NAF1 TMEM9 MLF2 CDKN1A MDC1 SLC39A10 B4GALT5 ONECUT3 UBXN2B CAMK2D PRXL2A GAPVD1 POLR2C SLC2A3 WASF1 SAMD4B GYS1 EXOSC10 PEDS1 ZBTB35 NSUN2 STIP1 POTEG THYN1 PCCA YIF1B LRRC41 EP300 ADGRL1 PARP16 TNRC6A GPR108 CBL SCD RHOV RHOB JAKMIP2 TPD52L2 DOT1L NVL SLC7A8 FBN1 SUPT16H LRATD2 SLC35A2 RBMS2 TUBB2A NSF LACTB2 TBC1D19 GPAT4 INPPL1 BSDC1 TNPO1 ABCC5 MROH1 CGN BZW1 CHAF1A GDF11 PPM1G HDDC2 YAF2 MRPS11 VWA8 BACE1 RTL8C SUPT4H1 SLC10A3 LUC7L2 ZNF512B CDKL5 DNMT1 RAB14 SF1 PDIK1L HSPA8 SNCG PEBP1 DNAL1 IARS1 SNX8 KLHL27 ACER2 ZBTB37 PIGP SHLD2 RFFL HSD17B12 TMEM167A OXR1 GTF3C5 LARP1 ZNF566 RPL3 PMF1 STK40 EIF4A2 SYS1 CIAO2A IFFO2 ARK2N POLR2D ABHD17C OSBPL10 XRN1 CUL4A TP53 KIF6 RANBP6 WEE1 CXCL8 BMP7 LY6H TOX3 POFUT3 TIGIT MORC4 CDK1 CORO1A COPS3 CSNK1G1 TUBGCP2 RTCA NUDT19 SLC26A9 SLC16A9 TES SLC25A39 CASKIN2 SMAD2 NCKIPSD MAP3K1 RO60 VEGFA SLC35F1 FGFR1 USP15 MCM4 FERRY3 GNAS RBM12B RNF215 ATXN7L3B ST6GAL2 HOXA3 LRRC8A CSNK1G2 PPP1R15B YEATS2 PLCG2 TRIP12 CLUH C2orf42 IFT74 ATP13A3 UBAP2L LBR NAA20 SAR1A SF3A3 AHSA1 FXN CDKN1C SMAD7 METAP2 SCRN1 HSF2 CENPV RPAP1 PRR14L BGLAP SELENON DENND5B NFE2L1 RAP1GAP2 TATDN2 NPY4R PRRC2A MRPS24 MLLT1 DHTKD1 BIN3 KIAA1143 PABPC1L2A RFC2 UBA52 MBD4 CELF1 BRD2 PHACTR2 NRBP1 ERO1A TRIB2 MPND ATG12 POLR2A H4C15 PAFAH1B3 CCNE1 ZNF354B MKKS C1GALT1 RNMT NRG4 NCOA5 HGH1 NARS1 NUP50 ATXN2 KXD1 POTED ZFYVE16 PEA15 KPNA2 PGRMC1 PHLDA2 DIRAS3 ZNF3 HHAT ZNF8 TBC1D12 KITLG SP4 PBX2 UHMK1 SLC28A1 E2F5 GTPBP1 ADGRL2 AGFG2 TUBA1B ERN1 SF3A1 KCTD12 STX6 ERC1 PABIR1 SLC30A7 NIPBL CASP8AP2 CTBP2 MPV17 SLC25A28 GPHN CAPNS1 C5orf15 PIGU BFSP1 UTP4 CCDC88A TENT5A PPP1R12C PSD3 MDM2 AGFG1 RWDD1 SLC37A4 SLC9A1 CAMSAP1 TSEN15 OCLN ZNF841 ZNF100 GYS2 SRRT TTLL12 TSPYL4 MED14 TMEM184B GALNT11 IL12B ICOSLG H1-2 CALM2 ARHGAP26 IER3IP1 CTCF PAFAH1B2 PM20D2 TGOLN2 DUSP1 FTO SLC25A12 OXTR CPTP POLD2 ZFYVE9 TMEM43 PURA R3HDM2 EPHB2 MIDN SBK1 DCTN4 ZMYND11 NPM1 TMEM109 PHC3 ITGA3 MOV10 G3BP1 ACTA1 HOXA13 RBPJL RPS6 CCT7 METTL27 PVR BCORL1 RYR2 ARL8A USB1 AP1B1 TYMS ZNF799 E2F6 CABYR AQP3 CAPZA2 HHIP TIMM50 CAPRIN1 ESPL1 FARP1 SMCR8 TRIM28 OXNAD1 ARNT MTRR RRAD GPRC5A ZBTB34 FLCN SCYL1 PLK1 RABL2B KDM2A SVIP TARBP2 MAT2B USP10 EPB41L3 PACS2 RHOG IGF2BP3 PTP4A2 TBC1D20 MYLIP ANKRD45 FIGN ZNF28 ORC4 SPR NINJ1 GPR107 CHD4 C19orf47 GLUD1 PPP2R2A ZFP1 FOXRED1 SF3B3 PDPK1 SLF2 PELI2 SERPINE1 CRKL MTA2 GPR137C RBPJ IKBKG HNRNPA2B1 NPTX1 THOP1 GGPS1 TMEM65 VPS39 FPGS CYRIA SC5D CDK2 RBM22 HMGB1 HYCC2 TOMM40L VPS28 SEMA6A HOXD11 OXA1L DENR MCM7 GALNT2 GFM2 NHERF1 PLAC8 UBFD1 TLR4 FZD8 POLE PALD1 CASKIN1 TFDP1 RRM2 DICER1 EN2 CAPZB FGFRL1 EHD4 CCDC71 KLHL8 JAK1 KHSRP MRPL34 SMC1A SBDS BASP1 PSMC4 DFFA KPNB1 KRTAP19-1 BRWD1 SYT7 ZNF426 YWHAH SETDB1 TOMM20 ENPP5 AKR7L NCAPG2 CARD10 KBTBD3 NAA10 HSPA1B NUCB2 TCF19 KAT7 BTBD3 SLC31A1 EEF1A1 CCNY ZFP30 GPR137B PLAG1 ID2 DVL3 ELOB GSN RPS13 AXIN2 MEF2C ATXN2L STIM1 MAGEA6 STOX2 AURKA SV2A H3C2 TAB2 RAB32 TM7SF3 MLLT6 LAMP2 LRATD1 TRIM44 TMPRSS5 INTS14 UCK1 CNOT1 SRCAP PCCB GLDN SLC25A51 NUS1 SLC12A2 RPS2 KLHDC8B SLC9A6 CMC1 TNFSF9 PDCD11 HERPUD1 CBFB PANK3 WDTC1 DNAJC8 DOCK5 ZNF629 TSC22D2 GYG1 RPL18A APP E2F2 PTGS2 KCNC4 C1orf174 CPEB3 BUB3 NEMP1 TRUB2 FOXRED2 GNS POLR3G UBE2R2 DCTPP1 NCAPD2 UTP25 SHISA2 N4BP1 ARL4C RIF1 ZFHX4 SLC1A4 MT-CO1 WDR74 IMPDH2 ZNF763 LPAR2 OSR1 BIRC6 PSMG4 TMEM214 SKIC2 HPGD KIFC1 ATAD3B ENTPD1 MAP4K3 PDP2 SIPA1L2 MT1E NACA KMT2D SUPT20H ZFP91 SPRING1 SKI ALG3 DERL2 MCRIP1 TSC1 NT5DC2 MORF4L1 KDM4A CHD3 TRAPPC1 TIMP3 ATOX1 C11orf58 NUP153 VPS41 CACNG8 CUX1 RRAGC MZB1 CDK4 DLC1 LRRC42 KIF4A LRRC47 WARS2 ZNRF2 ANKRD17 MIF AADACL3 DNAJC10 ZNRD2 IL6 NDEL1 LARP4B EPGN CCNF BCL2L11 NUFIP2 NF1 TOR4A PSMG2 BNIP3L GRB10 PDE4A MRPS33 YWHAG SDAD1 MOB1B POLR2L PRRT2 SPECC1 BHLHA15 FOS ING1 EEF1E1 PCGF3 FEN1 SNAP23 ZNF212 NAA30 CREB1 MIB1 FASN RAPGEFL1 CCDC134 OPRM1 SLAIN2 H3-3B TGFBR1 NUP58 RUSF1 SPRED1 HES5 SUMO2 SH3BP5 BEND4 RACGAP1 COL3A1 MSANTD1 SNX12 RDH10 TMEM245 ARID3A SSX2IP WASHC2C HOXB6 ACACA CD2BP2 GCC1 CCDC186 CEP55 NRP2 NAA25 CENPB PRAF2 ZCCHC3 WBP11 RNFT1 AP3M1 ANXA8L1 CACHD1 RAB5B PDCL3 TM4SF1 SLC7A2 GPATCH1 PER1 GPRASP3 ZDHHC4 ZNF317 GABARAPL1 CEP120 ABT1 TMEM33 DERA MAK16 LRP3 AKT2 RNF144B H2BC21 ADIPOR2 FRK CUL2 NUBP2 MCAT ARL3 NUP35 KIF5B GNB1 FBXW2 AFF2 ZNF444 BTF3L4 PHACTR4 MTSS2 IGSF8 STRN ERCC1 ERAP2 MYCL ANKHD1 ISG20L2 ARL15 GLI4 DVL1 PDE12 FASTK BAZ1B RIC1 DCBLD2 ITGA2 DDX41 NKRF CIZ1 LATS2 SON TNRC6B TUBB4A PPP1R16B GNG12 ABCC1 GLRX MMP1 PSMD9 CNOT6L ABLIM1 MTFR1L VMA22 CRX SFRP4 LZIC TANGO6 HMBOX1 HSP90AA1 GFRAL SLC27A2 PTEN PTDSS2 B4GALT1 COCH DBNDD2 GPS1 GPM6B DPF1 RNF168 DBNL ABL1 SLC29A2 IPPK KIF27 WDR77 PIGG PRPS1L1 TIAM1 L3MBTL4 ERCC6L TM9SF1 ATP6V0A1 RPS6KB1 SLC25A1 RALGAPA2 PBX3 KCNG3 EXD2 LRIF1 MPDU1 PKM PDXDC1 FAM228A HNRNPUL1 KATNAL1 CMSS1 SFMBT2 MPG GLB1L3 EZR LUC7L EEF2 RBM15B ATG9A CCNT2 VEZT MAP3K7 ODF2L EIF3C SLC35F6 IGDCC4 INCENP QKI MANSC1 PSME3 EFCAB14 INTS5 MIEN1 PCYT2 PFKM KIF5C EI24 PDLIM5 IRF2BP2 LPGAT1 MSANTD2 NOMO3 EIF4A1 SLX9 GSR RNF4 GUCD1 BCKDK FAT1 LATS1 TRMT1 MAGEA3 DDX49 TIMM23 MYO18A PDCD10 EIF5AL1 MEGF9 ANP32E AFG1L RPL12 RPUSD2 RAB10 DNAJB4 C6orf62 UNC13D C11orf52 AKT1 PLXND1 SNUPN H2BC26 HDGF MROH8 ID4 GNAI3 AURKB NAA40 ZC3H11A CA12 UBE2B BABAM1 YIPF3 SLC6A9 UBE2H PLSCR4 GATC AMD1 EML4 TAGLN2 MRAS TGFBR3 AR RAP2C PAGR1 TTLL5 SSR1 GLP2R NHLRC3 TCERG1 FPR1 KLHL11 OTULINL PPIL3 PRPF19 KIAA1549 LTBP2 NRM CFAP45 RRP1B FCF1 FAM241A ZBTB38 DLX6 CSNK1D RBFOX1 VPS51 PRPS1 TMEM201 IPO4 NCOR1 CDCA7 CCDC86 ABCF2 BCL2 COL5A2 LDLR CITED2 FADS2 JAG1 FYTTD1 YTHDC1 BNC2 BCAS4 CDV3 SLC12A7 ENTPD4 HNRNPA0 DNAJC1 POU2F1 RBFOX2 SELE TOE1 SNX4 AUTS2 ILK RANBP10 CHRM1 CYP2J2 COIL PRIM1 CLOCK EPAS1 C10orf105 CCNK ZNF284 JARID2 TXNL4A CNTNAP2 GRWD1 SLCO3A1 RS1 MDN1 DISC1 PAXBP1 TRAP1 MBD6 DECR1 NKAPD1 ZNF417 CENPN ENPP2 CLDN12 THEM6 ADCY1 RPSA PAK1 TDRD1 SPIN1 DDX18 UCK2 PPP2R5E KNSTRN PDGFB NSA2 DNA2 UBR7 DZIP1 RAD21 SLC5A6 ZNF587 FBXO21 CHMP3 PLCB3 ADAM10 NAB2 SLC25A24 IDH3A ADCY9 NEK9 AGO2 USP42 MCM3AP G3BP2 HNRNPD RAB5A HAUS8 WDR75 TG LSM6 SMG7 HUWE1 TRIM29 JTB RCOR3 SMAD6 RPL18 GPCPD1 KPNA1 ABCG2 QRSL1 MOB1A ACSL1 NABP2 MAF1 STAT2 TSLIG3A PPID NUMB PKP2 REPS1 FXR2 SAP30L IRS4 CYFIP1 ANTXR1 KLHL18 STK38 SEC16A CSNK2A1 NR6A1 FMC1 SORT1 TXLNA SMC2 ITGB3 PLEKHA1 MRM1 AHCYL2 SCAMP3 PTPN23 NFKBIA GLUL YAE1 GRN CCDC14 CNNM2 PHRF1 ENO1 HPRT1 FAM217B TIPARP HMGA2 MT-ND4 BAZ1A CHMP2A PGPEP1 ZBTB24 CALM3 AIDA TSPAN1 CIT RAMAC MRPL37 NLE1 EPS15L1 OIP5 GDE1 RPS4X SSH2 MTUS1 FZD6 MAP4 MSL3 FKBP10 CREBRF YLPM1 PTK7 SALL3 CBX2 TIMM8A MBD2 MAP7D1 TNFRSF10B SEC23B SALL1 SART1 FMNL3 UBA3 LRIG1 GOPC DPYSL5 ZC3HAV1L NUP155 MRPL2 AVL9 EIF3I ZEB2 SEC23IP EPB41L2 TM9SF4 ALOX12 SALL4 ZNF644 CDC37 CPNE1 UTP15 SLC38A7 NCOA1 COMMD9 OLA1 DRG2 ASIC1 CADM1 HIC2 CEP126 PPP2R1A SIRT4 CASP3 DYNC1H1 FOSL1 SCAF8 FMO4 SLC33A2 MYCN PPM1A SLC38A5 MYBL1 EIF2S1 ZNF609 AHCYL1 HSD3B7 TULP4 KLF4 CHRAC1 USP24 EDAR KYAT3 NOLC1 HK1 PHAF1 DNAJC28 ATP11B MACF1 PAPSS1 RPL27 SPART NOA1 INTS1 ECPAS HMGCS1 ZC3HAV1 GEMIN5 CDCA4 EDC3 FAM53C ZNF207 DSP RFX5 DENND4B SMG6 SLC19A3 ARID5B TEX261 PIEZO1 EDN1 RFC1 MYO1E PHAX DBN1 DCTN5 PARK7 DNMBP PAK4 MGMT UBE2V1 UBN2 ATP1A1 SPATS2L EXOC8 APPL1 ONECUT2 SNRPA TXLNG MATR3 TTF1 CHORDC1 PDPR SPDEF KLF16 INPP4B TIMCC PCYT1A DDX10 PTGR3 RABL2A PRRC2B CD2AP TPD52 CPA4 ADRM1 PRELP CPSF7 CEP170B BACH1 MICB AEBP2 BMF UBIAD1 GPR63 UBR3 PDK1 TPBG WNK1 CSNK1E PIK3R1 BAG2 CCNJ AMOT YOD1 UTP6 MRPL51 CYP1A2 DAZAP1 CASC3 RAPGEF1 CLDN23 CD274 ATP2A2 ARRDC4 PAFAH2 ELMOD2 GABRB1 CCDC83 ZNF460 DPF2 ADORA3 KRI1 HIF1A TMEM255A IFTAP DAPK1 KLHL7 VANGL1 PITHD1 RBBP6 CCNC ABCG4 UBE2M SMARCA5 BNIP3 LRP10 ATAD3C GJA1 SURF4 GALNT3 ZNF200 BRPF3 RPSA2 SMARCC2 TGFB1 TRMT5 MT-ND2 AUP1 CALU TLE4 LCOR FAM135A HGS ISOC2 WDCP RPL8 PPP1R11 H2AX RBM34 TRIQK PPIG SREBF2 GPSM2 CARNMT1 TMOD3 PTCD1 MAPK6 NAA50 POLDIP2 ZNF507 FNDC3A ZNF774 RAE1 ATXN7L3 CDK18 HOXD1 TUBGCP3 TNPO2 DST SIRT1 TRIM35 COPS7A PUM1 CNOT2 DLAT TAOK1 C19orf12 BAHD1 PPP6C DCAF17 PRIM2 PGM2L1 WLS GDI2 NACC2 PLEKHF2 IPO7 CDC42SE2 RHOA IL6R MYB WDR6 MARS2 PNRC2 PCSK5 GOLT1B RAD51 ACP3 PHGDH DUSP23 TIMM9 ALG2 INSIG1 EIF1AX SMARCAD1 SRSF2 TAF13 RDX COL8A1 KIF1C IGHMBP2 CNNM3 GCN1 DDX21 SLC35A4 KREMEN1 CLINT1 LDHB AREL1 CENPU TCEAL1 PHF19 DMTF1 EAF1 MEA1 PDGFA AHR PLPBP WDR26 C1RL TK1 TIGD5 ANKRD46 PEG10 CDIPT ZW10 QDPR NRDC SCAF4 GOLGA4 USP47 ALDH3B1 ZNF148 ALDH9A1 GLMN RIOK3 PMPCA LIN52 GSPT1 SLC52A2 VCP BCL2L1 ANKRD52 SLITRK5 WDR33 ZDHHC16 PAPOLA FOXO1 OTUB1 RPN1 HELLS NFATC1 SRRM2 MAT2A METTL22 FAM229B IPO5 IFNLR1 COG5 EYA3 TMEM115 ZYG11B IFNGR2 TUBD1 MED25 WNT3A ST13 SPATS2 IPCEF1 BFAR OPRL1 ZRANB1 MRE11 ALDH7A1 ETNK2 GET3 ZNF611 PPP1CC SPRYD4 RCC1 DNAJC6 ARL9 MAP2K2 FAM9C PLD3 CPEB2 RAB23 SLC25A36 CDC42 RNASE10 TJP1 LPCAT3 CIAPIN1 MCM3 CNDP2 OTUD7B TMEM160 POLR3B ZNF614 ZNF708 STAT3 CYP2W1 STMN1 ZBTB44 PAQR3 TRPS1 TMEM100 SENP5 PABPC1 SYT1 TMED4 PRORP TSLIG1 RPP25 DOCK3 TRIM24 CAPG NCBP3 UBE2N VCAN H2BC5 PPM1L SUOX UNC13B NCKAP5L DPP8 MMP2 RAB19 CERS2 ABCF1 ZNF264 DTX3L SNRPE PGM3 UBE2D2 CEMIP2 PRSS22 GXYLT2 ZNF772 SRD5A3 RAB40C BAG5 C21orf58 TAF9 MAGEA12 RXRB ZC3H12B MFSD8 PNISR ADD2 MTPN CORO2B ADNP ARID1A ACTN4 DLX4 GTF3C1 NHLRC2 OSBPL3 MEF2D MKRN2 GZF1 URI1 TRABD ARHGAP42 PRPF8 KDELR1 PEDS1-UBE2V1 SP1 SERBP1 PNPLA6 HELZ PTGFRN MAB21L1 PTBP3 IFRD1 GGA3 LAMTOR1 ARHGEF5 NSUN5 ZNF585B CD81 PRDM1 ADCK2 MT-ATP6 TAF9B NRAS CYP26B1 AGO1 C5orf24 RFX6 SESTD1 SDR42E1 CS POGK ARC DUSP4 HERC4 RALBP1 AP2A1 NFS1 CPEB4 FASTKD4 NSD1 REL CEP135 NR4A1 RBM10 CRK SEL1L3 HMGA1 EIF4H AARSD1 MYH14 LSG1 MED28 IMPDH1 POP1 SYNGR2 HSPA4 MSN GSG1 SLK IFIT5 ZNF556 HOMER1 NFU1 SCARB2 DOCK11 COLEC12 CKMT1A CDC25A ZNF805 EIF2S3 SLC30A1 L2HGDH FOXC1 ARL6IP1 MAP2K7 ZBTB7A SMARCA4 CIAO1 MMP9 YRDC CDK8 FICD PMAIP1 FAM89A WNT5B H4C5 PKNOX2 CUX2 SMARCA1 ZIC5 BRPF1 AHCTF1 SLC25A19 HOXC6 ZFHX3 RFK DLG5 GTF3C4 CYRIB GATAD2B CDKAL1 STAMBPL1 NXT2 BAZ2A CLDN10 NAA15 IGF1R MAPK1 PFN1 SOD2 SF3B1 TMEM86A ASPSCR1 POLR1B SFMBT1 USP54 DNAJC9 METRNL SEMA4C ATP6V1F PIWIL1 PYCR3 ABCB10 RNF7 CPED1 MMS22L SMARCC1 HADHA TMEM63B TWF1 MRPL47 ZCCHC9 OLFM4 CDC34 ABCB1 SOCS1 STX3 ZFYVE27 ZNF443 DCTD HCFC2 GNAT1 HAUS3 DUSP14 TLNRD1 SH3D19 MRPL12 TAF5L AFF4 MTFP1 AGL ITM2C ANKZF1 TMEM184A CASTOR2 TRAT1 PAIP2 MYO1C CTHRC1 ZYX NUCKS1 ZBTB8A PRR13 ZNF275 USP9X ASPA ARMC8 MEX3A ZNF281 TRMO ISL1 TLK1 POTEM DHX16 C8orf33 FUBP1 PRKD1 RPL7L1 IBA57 SSU72 NCOA3 STK33 NHSL1 AKT3 SMAD5 CCND2 RBSN UBA1 ETS1 GORASP2 MIPEP TTC9C DYRK2 IL10 TEX10 PA2G4 DNAAF5 OPA3 MDH2 DEPDC1B FAM171A1 FURIN AADAT PXDN EDEM3 AMPH NFATC3 BCL7A HDX TMUB1 POLL RPAIN CCNG1 TERF2IP NOTCH2 ITGA10 POLD3 LRRC20 C1orf21 GPR180 DNAJA1 WASL PRKAR2A SLC38A2 DRAXIN IGFBP5 AP1S1 SLC20A1 NME6 HIPK1 CDCA8 FRMPD4 LECT2 TRAPPC10 ZNF714 CEP250 SLC6A17 RPP38 NIN RAPH1 ATG4B HSD11B1L RNF217 TMEM87A RIMOC1 HIVEP2 FGF2 IRAK1 ZFAND4 E2F7 TLCD3A PAX3 AKT1S1 CLPX SMC6 MED13 HCFC1 ZHX1 GPX7 MSI1 DLGAP4 SMARCD1 CSAG1 LASP1 VPS4A PPP2CA DHX57 NOP53 PSMB6 USF3 ASH1L EFTUD2 PLXNB2 ZNF578 DAB2IP PRR5-ARHGAP8 CDK14 PIGQ CEP89 EFNB2 ROR2 RHD MYO5B SDHA EMC10 RAB34 NARS2 NTRK3 SUGT1 HAPSTR1 EFHD2 NFIA MLLT10 BIRC5 RNF44 SAV1 RNF115 CBX6 MYO5A GPHRB LNPEP IQSEC2 ATR PDZD4 PIP5K1A NNT TENM3 FLAD1 FLII PIP4P1 RNF40 ZNF106 RBM19 FANCD2 MPL HNRNPH1 UTRN TUT4 ENPP4 SH3PXD2A GNAI2 GLRX5 TUBB
